Paper: PMC11742060
Gene lists read by software from the paper's tables and supplementary files (Rummagene). Names were converted to human gene symbols, whatever the organism studied; row order is not kept.

Column: 41598_2025_Article_85878.nxml-Table_1-Class_Names; 41598_2025_Article_85878.nxml-Table_2-Class_labels; 41598_2025_Article_85878.nxml-Table_3-Class_labels
Genes (8): C12orf57, C2, C3, C4A, C5, C6, C7, C9
